Paper: PMC11058226
Source: Rummagene, which extracts columns of genes from supplementary tables. Genes are given as human symbols even where the study used another organism, and not in the table's order.

Column: fgene-15-1390882.nxml-TABLE_3-Characteristics; Table1.DOCX-2-Characteristics
Genes (14): ALPL, CCNB1, CYP2C9, E2F1, FBP1, GYS2, IGFBP3, KDM8, LCAT, NQO1, PCK1, RCAN1, SERPINE1, SPP1

Column: fgene-15-1390882.nxml-TABLE_5-Gene_Symbol; Table1.DOCX-4-Gene_Symbol
Genes (6): CCNB1, CYP2C9, LCAT, NQO1, SERPINE1, SPP1

Column: Table2.XLSX-Sheet1-LAMRGs
Genes (2136): A4GALT, AADACL2, AARS1, AARS2, AASDH, AASS, ABAT, ABCB1, ABCB11, ABCB6, ABCB7, ABCC1, ABCC5, ABCC8, ABCD1, ABHD10, ABO, ACAA2, ACACA, ACACB, ACAD10, ACAD11, ACAD8, ACAD9, ACADM, ACADS, ACADVL, ACAN, ACAT1, ACAT2, ACE, ACE2, ACHE, ACLY, ACO2, ACOT1, ACOT11, ACOT6, ACOX1, ACP1, ACP3, ACP5, ACSL3, ACSS1, ACSS2, ACTA1, ACTC1, ACTN1, ACTN3, ACTN4, ACVRL1, ADA, ADA2, ADAM10, ADAM17, ADAMTS13, ADAMTS3, ADAMTS4, ADAMTS5, ADCY1, ADCY10, ADGRG6, ADH5, ADI1, ADIPOQ, ADK, ADM, ADORA1, ADORA2B, ADPGK, ADPRH, ADRB1, ADRB2, ADSL, AFG3L2, AFP, AGER, AGK, AGL, AGRP, AGT, AGTR1, AHCYL2, AIFM1, AK1, AK4, AKR1A1, AKR1B1, AKR1D1, AKR7A2, AKT1, AKT1S1, AKT2, AKT3, ALAS2, ALB, ALDH16A1, ALDH18A1, ALDH1A2, ALDH1A3, ALDH1B1, ALDH2, ALDH3A1, ALDH3A2, ALDH3B1, ALDH4A1, ALDH5A1, ALDH6A1, ALDH7A1, ALDH9A1, ALDOA, ALDOB, ALG1, ALG11, ALG12, ALG14, ALG2, ALG6, ALPL, ALPP, ALX1, AMD1, AMH, AMPD1, AMPD3, ANAPC1, ANG, ANK2, ANKRD12, ANLN, ANO5, ANO6, ANPEP, ANXA1, ANXA2, ANXA5, AOC1, AP2B1, APEH, APEX1, APLP2, APOA1, APOB, APOO, APOOL, APP, APTX, AQP1, AQP4, AQP9, AR, ARF1, ARF3, ARF4, ARF5, ARF6, ARHGAP6, ARID5B, ARL1, ARNT, ARSA, ASB4, ASCC1, ASGR2, ASH2L, ASIC1, ASIC2, ASIC3, ASL, ASPH, ASPM, ASPSCR1, ASS1, ASTN2, ATAD3A, ATL3, ATM, ATP13A2, ATP1A1, ATP1A4, ATP2A1, ATP2A2, ATP5F1A, ATP5F1B, ATP5F1D, ATP5F1E, ATP5MGL, ATP5MK, ATP5PF, ATP5PO, ATP6AP1, ATP6V0B, ATP6V0D1, ATP6V0D2, ATPAF1, ATPAF2, ATRAID, ATXN2L, ATXN3, ATXN7, AUH, AURKB, AVIL, AVP, AXL, B2M, B3GAT1, B4GALT1, B4GALT6, BACH1, BAX, BAZ2B, BBOF1, BBS10, BCAT1, BCAT2, BCCIP, BCHE, BCKDHA, BCKDHB, BCKDK, BCL2, BCL2L1, BCL6, BCS1L, BDH1, BDNF, BET1, BGLAP, BICD2, BIRC5, BLM, BLMH, BLOC1S1, BLVRB, BLZF1, BMAL1, BMP2, BMP4, BMP5, BMP6, BMP7, BNIP1, BNIP3, BOLA1, BOLA2, BOLA2B, BOLA3, BPGM, BPI, BRAF, BRCA1, BRCA2, BRK1, BSG, BTD, BTF3, BZW1, C1QBP, C1S, C3, C4A, C4BPA, C5AR1, C9, CA1, CA12, CA2, CA4, CA5A, CA5B, CA9, CACNA1A, CACNA1B, CALB1, CALCA, CALM1, CAMK4, CAMKMT, CAPN3, CARS2, CASC3, CASD1, CASP1, CASP3, CASP5, CASP7, CASP8, CASP9, CAT, CAV1, CAV3, CBFB, CBS, CCDC86, CCK, CCL11, CCL17, CCL18, CCL2, CCL20, CCL27, CCL3, CCL4, CCL4L1, CCL5, CCN2, CCN3, CCNA2, CCNB1, CCND1, CCNF, CCR2, CCR3, CCR4, CCR5, CCT5, CD14, CD2, CD226, CD27, CD274, CD276, CD2AP, CD36, CD38, CD4, CD40LG, CD44, CD5, CD59, CD63, CD68, CD69, CD74, CD79A, CD86, CD8A, CDC25A, CDC5L, CDH1, CDH2, CDH5, CDK5RAP1, CDKL5, CDKN1A, CDKN1B, CDKN3, CDYL, CEACAM3, CEACAM5, CEBPA, CENPO, CEP55, CFAP410, CFAP92, CFD, CFH, CFP, CFTR, CGA, CGB3, CGB5, CGB7, CHAT, CHCHD1, CHCHD10, CHCHD2, CHCHD3, CHCHD4, CHCHD7, CHGA, CHKA, CHKB, CHRDL1, CIC, CIRBP, CKB, CKMT1A, CKMT1B, CKMT2, CKS1B, CLCN7, CLDN1, CLEC4A, CLEC4M, CLIC4, CLN5, CLN8, CLOCK, CLPB, CMA1, CNDP2, CNTF, COA1, COA3, COA4, COA5, COA6, COA7, COA8, COASY, COL17A1, COL18A1, COL1A1, COLQ, COMP, COMT, COQ2, COQ3, COQ4, COQ5, COQ6, COQ7, COQ8A, COQ8B, COQ9, CORT, COX10, COX11, COX14, COX15, COX16, COX17, COX19, COX20, COX4I1, COX4I2, COX5A, COX6A1, COX6A2, COX6B1, COX6C, COX7A2L, COX7B, COX7C, COX8A, COXFA4, CP, CPA1, CPOX, CPQ, CPS1, CPT1A, CPT1B, CPT2, CRAT, CRH, CRLS1, CRP, CS, CSF1, CSK, CSN1S1, CSN2, CSNK2A1, CSNK2B, CST3, CT45A10, CTH, CTNNB1, CTSB, CTSD, CTSK, CTSL, CTSS, CTSZ, CX3CR1, CXCL12, CXCL5, CXCL8, CXCR1, CXCR2, CXCR3, CYBRD1, CYC1, CYCS, CYP11A1, CYP19A1, CYP1A1, CYP1A2, CYP27A1, CYP2A6, CYP2C19, CYP2C9, CYP2D6, CYP3A4, D2HGDH, DAD1, DAG1, DALRD3, DARS2, DBH, DBT, DCAF13, DCAF5, DCAF8, DCK, DCN, DCT, DDC, DDHD1, DDHD2, DDR1, DDX28, DECR1, DEFA5, DEFB103B, DEFB4A, DGCR6L, DGUOK, DHODH, DHRS11, DHRS9, DHX30, DISC1, DKK1, DKK3, DLAT, DLC1, DLD, DLST, DMD, DNA2, DNAH8, DNAJC19, DNAJC22, DNAJC30, DNAJC5, DNASE1L1, DNM1L, DNM3, DNMT1, DPEP1, DPP4, DPYD, DPYS, DRD1, DRD4, DSC2, DSC3, DSG2, DSPP, DTNA, DTYMK, DUSP12, DUSP6, DYNC1I1, E2F1, EARS2, ECHS1, ECSIT, EDARADD, EDN1, EDNRB, EEF1A1, EEF2, EFEMP1, EGF, EGFR, EGLN1, EHHADH, EIF1B, EIF2B3, EIF2B4, EIF2B5, EIF2S1, EIF3H, EIF4A3, EIF4EBP1, EIF5, ELAC2, ELANE, ELAVL2, ELAVL4, ELK1, ELN, ELOC, EME2, EMP1, EN2, ENC1, ENDOG, ENG, ENO1, ENO2, ENO3, ENTPD2, ENTPD5, EP300, EPAS1, EPB41L3, EPCAM, EPG5, EPHX1, EPO, EPRS1, EPX, ERBB2, ERCC1, ERCC6, ERCC8, ERICH6, ERLEC1, ERO1A, ERP29, ERVW-1, ESD, ESR1, ESR2, ETFA, ETFB, ETFDH, ETFRF1, ETHE1, ETS1, ETS2, ETV4, EXOC2, EXOSC9, F2, F3, F5, F7, F8, FABP1, FABP12, FABP2, FABP3, FADS1, FADS2, FAIM, FAM111A, FAM114A1, FAM135A, FAM216A, FAM216B, FARS2, FARSB, FAS, FASLG, FASN, FASTKD2, FBP1, FBP2, FBXL4, FBXO32, FBXW7, FCGR3A, FDX2, FGA, FGF1, FGF2, FGF21, FGF4, FGF7, FGF9, FGFR1, FGFR2, FGG, FH, FHL1, FKBP14, FLAD1, FN1, FNDC5, FOS, FOSL1, FOXK1, FOXK2, FOXL2, FOXM1, FOXO1, FOXO3, FOXRED1, FPGS, FUBP1, FUCA1, FURIN, FUS, FXN, FZD1, FZR1, G6PC1, G6PC2, G6PC3, G6PD, GAA, GABARAP, GABRA1, GABRA2, GAD1, GAL, GALC, GALE, GAMT, GAPDH, GAREM2, GARS1, GAST, GATA5, GATA6, GATB, GATC, GATM, GBE1, GCDH, GCG, GCK, GCKR, GCM2, GCSH, GDAP1, GDF15, GDF5, GFAP, GFER, GFM1, GFM2, GFPT1, GGH, GGT1, GH1, GHITM, GHRH, GHRL, GJA1, GK, GLA, GLB1, GLDC, GLO1, GLP1R, GLRX5, GLS, GLS2, GLUD1, GLUL, GMPPB, GMPR, GNAI1, GNAS, GNG12, GNPDA1, GNRH1, GOLT1B, GON7, GOT1, GOT2, GP2, GP5, GPD1, GPI, GPR22, GPR4, GPR84, GPT, GPX3, GRB2, GREM1, GRIN1, GRIN2B, GRM1, GRM2, GRP, GSK3B, GSR, GSS, GSTA4, GSTP1, GSTZ1, GTF2H2, GTPBP1, GTPBP3, GTPBP4, GUSB, GYG1, GYG2, GYPE, GYS1, GYS2, GZMB, H2AC18, H2AX, H2AZ1, H2BC1, H2BC10, H2BC11, H2BC12, H2BC12L, H2BC13, H2BC14, H2BC15, H2BC17, H2BC18, H2BC21, H2BC26, H2BC3, H2BC4, H2BC5, H2BC6, H2BC7, H2BC8, H2BC9, H3-3A, H3-3B, H3C1, H3C10, H3C11, H3C12, H3C13, H3C14, H3C15, H3C2, H3C3, H3C4, H3C6, H3C7, H3C8, H4C1, H4C11, H4C12, H4C13, H4C14, H4C15, H4C16, H4C2, H4C3, H4C4, H4C5, H4C6, H4C8, H4C9, H6PD, HACL2, HADH, HADHA, HADHB, HAGH, HAGHL, HAMP, HAO1, HAS2, HBB, HBG2, HCAR1, HCAR3, HCCS, HCRT, HDAC1, HDAC3, HDAC9, HDC, HDGFL1, HEPH, HEXA, HEXB, HFM1, HGF, HIBADH, HIBCH, HIF1A, HIF1AN, HIGD1A, HK1, HK2, HLA-DRA, HLA-DRB1, HLA-DRB3, HLA-DRB5, HLCS, HMGB1, HMGCL, HMGCR, HMGCS2, HMMR, HMOX1, HNF1A, HNF4A, HNRNPA1, HNRNPA2B1, HNRNPA3, HNRNPAB, HNRNPF, HOXA2, HOXA7, HP, HPDL, HPX, HRAS, HS6ST2, HSCB, HSD11B2, HSD17B10, HSF1, HSPA1A, HSPA4, HSPA5, HSPA8, HSPB1, HSPD1, HSPG2, HTR1A, HTR2A, HTR3A, HTRA1, HTRA2, HTT, HYAL1, HYAL2, HYAL3, IAPP, IARS2, IBA57, IBSP, ICAM1, IDE, IDH1, IDH2, IER3, IFITM2, IFNA1, IFNA2, IFNB1, IFNG, IFRD1, IFT56, IGF1, IGF1R, IGF2, IGF2BP1, IGFBP1, IGFBP3, IKBKB, IKBKG, IL10, IL13, IL15, IL16, IL17A, IL18, IL1A, IL1B, IL1R1, IL1RAPL2, IL1RN, IL2, IL22, IL23A, IL2RA, IL2RB, IL3, IL32, IL33R, IL4, IL4I1, IL5, IL6, IL6R, IL7, IL9, ILK, IMMP2L, IMMT, INS, INSR, INTS2, INTS4, INTS5, IQGAP1, IRF3, IRS1, IRS2, ISCA1, ISCA2, ISCU, ITGA1, ITGAM, ITGAV, ITGB1, ITGB2, ITIH4, IVD, IVL, JAK2, JUN, KARS1, KAT2B, KATNA1, KCNE3, KCNH2, KCNJ5, KCNK2, KCNMA1, KCNQ2, KCNT1, KDM4A, KDM8, KDR, KEAP1, KHK, KIF11, KIF21A, KIFBP, KISS1, KIT, KITLG, KLF10, KLF2, KLF4, KLF9, KLHL41, KLK3, KMT2B, KMT2C, KNG1, KRAS, KRT10, KRT13, KRT18, KRT19, KRT7, KYAT1, L1CAM, L2HGDH, LACC1, LACTB, LALBA, LAMA2, LAMA3, LAMP1, LAMP2, LAMTOR5, LAP3, LAPTM4A, LARS1, LARS2, LAS1L, LBX1, LCAT, LCK, LCLAT1, LCN1, LCN2, LCT, LDB3, LDHA, LDHAL6A, LDHAL6B, LDHB, LDHC, LDHD, LEP, LETM1, LGALS1, LGALS4, LGALS7, LGALS9, LHFPL2, LHPP, LIAS, LIF, LIG3, LIPA, LIPE, LIPT1, LIPT2, LIX1, LMBRD1, LMNA, LMNB1, LONP1, LOX, LOXL3, LPL, LPO, LRBA, LRCH2, LRPAP1, LRPPRC, LRRC43, LRRK2, LTA, LTF, LUM, LY96, LYPD3, LYPLA2, LYRM4, LYRM7, MACO1, MAF, MAG, MAGEA6, MAL, MAN1B1, MAOA, MAOB, MAP1B, MAP4K3, MAPK1, MAPK10, MAPK14, MAPK3, MAPK8, MAPRE1, MAPRE3, MAPT, MARS1, MARS2, MAVS, MB, MBP, MCCC2, MCEE, MCL1, MCM9, MCTP2, MCTS1, MDH1, MDH2, MDM2, MECP2, MECR, MEF2D, MEFV, MEN1, MEST, METTL13, MFAP1, MFF, MFN1, MFN2, MFSD8, MGAM, MGME1, MGMT, MGST2, MIA2, MICOS13, MIEF1, MIEF2, MIF, MIP, MIPEP, MITD1, MKI67, MLXIP, MLXIPL, MLYCD, MMAA, MMAB, MMACHC, MMADHC, MME, MMGT1, MMP1, MMP10, MMP13, MMP14, MMP2, MMP3, MMP8, MMP9, MMRN1, MMUT, MOCS1, MOCS2, MOGS, MPC1, MPC2, MPHOSPH6, MPI, MPO, MPP1, MPST, MPV17, MRM2, MROH7, MRPL12, MRPL15, MRPL16, MRPL28, MRPL3, MRPL37, MRPL38, MRPL39, MRPL44, MRPL50, MRPS14, MRPS16, MRPS2, MRPS21, MRPS22, MRPS26, MRPS27, MRPS28, MRPS34, MRPS5, MRPS7, MRRF, MRS2, MSBP1, MSTO1, MSX1, MT-ATP6, MT-ATP8, MT-CO1, MT-CO2, MT-CO3, MT-CYB, MT-ND1, MT-ND2, MT-ND3, MT-ND4, MT-ND4L, MT-ND5, MT-ND6, MTERF1, MTFMT, MTG1, MTHFR, MTIF2, MTIF3, MTM1, MTO1, MTOR, MTPAP, MTRFR, MTTP, MUC1, MUC16, MUC5AC, MVK, MYB, MYBPC3, MYC, MYCN, MYH2, MYH6, MYH7, MYLK, MYLK2, MYO1A, MYO5A, MYO9A, MYOM2, NADK2, NAGA, NAGLU, NAGS, NALCN, NAMPT, NANOG, NAPA, NAPG, NARS1, NARS2, NAXD, NAXE, NBAS, NBPF4, NCAPH2, NCOA2, NCOA4, NCOA5, NDRG1, NDRG2, NDUFA1, NDUFA10, NDUFA11, NDUFA12, NDUFA13, NDUFA2, NDUFA5, NDUFA6, NDUFA8, NDUFA9, NDUFAB1, NDUFAF1, NDUFAF2, NDUFAF3, NDUFAF4, NDUFAF5, NDUFAF6, NDUFAF7, NDUFAF8, NDUFB1, NDUFB10, NDUFB11, NDUFB3, NDUFB6, NDUFB7, NDUFB8, NDUFB9, NDUFC1, NDUFC2, NDUFC2-KCTD14, NDUFS1, NDUFS2, NDUFS3, NDUFS4, NDUFS5, NDUFS6, NDUFS7, NDUFS8, NDUFV1, NDUFV2, NDUFV3, NEDD4, NEK3, NENF, NES, NEU1, NFASC, NFE2L2, NFIX, NFKB1, NFS1, NFU1, NGF, NGLY1, NHLRC2, NHP2, NKX2-5, NLRP3, NLRX1, NME2, NME4, NMT1, NODAL, NOG, NONO, NOS1, NOS2, NOTCH1, NOX4, NPC1, NPC2, NPHP1, NPHS1, NPHS2, NPM1, NPPA, NPPB, NPY, NQO1, NQO2, NR1H4, NR4A2, NR5A2, NRF1, NRG1, NRL, NSDHL, NSF, NSUN2, NSUN3, NT5E, NTF3, NTRK1, NUBPL, NUDT6, NUMB, NUP62, OAT, OCRL, ODC1, OGDH, OGT, OPA1, OPA3, OPLAH, OR1E2, OSGEPL1, OTC, OTOG, OXA1L, OXCT1, OXT, OXTR, P2RX2, P2RX3, P2RX5, P2RX7, P3H2, P4HB, PAGR1, PAH, PAICS, PAM16, PANK2, PANX1, PARK7, PARP1, PARS2, PAX3, PC, PCCA, PCCB, PCDH19, PCID2, PCK1, PCK2, PCNA, PDE3A, PDE5A, PDHA1, PDHA2, PDHB, PDHX, PDK1, PDK2, PDK3, PDK4, PDP1, PDPK1, PDSS1, PDSS2, PDX1, PDXK, PDYN, PDZD9, PECAM1, PER2, PET100, PET117, PEX16, PFKFB2, PFKFB3, PFKFB4, PFKL, PFKM, PFKP, PFN1, PGAM1, PGD, PGK1, PGLYRP1, PGM1, PGR, PHB1, PHF3, PHGDH, PHKA1, PHKA2, PHKB, PHKG1, PHKG2, PHLDB3, PHOX2A, PIGV, PIK3C2A, PIK3CA, PIK3CB, PIK3CG, PINK1, PIP5KL1, PIPOX, PITRM1, PITX3, PKD1, PKM, PLA2G2A, PLA2G2E, PLA2G6, PLAAT3, PLAGL1, PLAT, PLAU, PLAUR, PLCB1, PLCB4, PLD1, PLG, PLK1, PLPBP, PLSCR3, PMM1, PMM2, PMP22, PMPCA, PMPCB, PNKD, PNP, PNPLA2, PNPLA3, PNPLA8, PNPO, PNPT1, POLB, POLDIP3, POLG, POLG2, POLR1C, POLR3K, POLRMT, POMC, POSTN, POU5F1, PPA2, PPARA, PPARD, PPARG, PPARGC1A, PPARGC1B, PPBP, PPCS, PPIA, PPIG, PPM1B, PPM1K, PPP1R12B, PPP1R3A, PPP1R3B, PPP1R3C, PPP1R3D, PPP1R8, PPP2CB, PPP2R5C, PPP3CA, PPT1, PQBP1, PRAMEF12, PRDX5, PRELP, PREP, PREPL, PRF1, PRG2, PRIMPOL, PRKAA1, PRKAA2, PRKAB1, PRKAG3, PRKAR1A, PRKCA, PRKCE, PRKCI, PRKN, PRKRIP1, PRL, PRLH, PRMT1, PRMT5, PRODH, PROM1, PRORP, PRPF19, PRPS1, PRR15L, PSAP, PSEN1, PSG2, PSMA6, PSMC4, PSMC6, PSMD4, PSTPIP1, PTBP1, PTCD1, PTCD2, PTCD3, PTEN, PTGES3L, PTGS2, PTH, PTHLH, PTN, PTPMT1, PTPN6, PTPRC, PTPRZ1, PTRH2, PTX3, PUS1, PUS3, PUS7, PUS7L, PUSL1, PXN, PYGB, PYGL, PYGM, PYY, QDPR, QRSL1, QSOX1, QTRT2, RAB1A, RAB4A, RABAC1, RAD51, RAI1, RAI14, RALGPS1, RAN, RARRES1, RARS1, RARS2, RBBP7, RBCK1, RBM4, RBP3, RCAN1, RCBTB2, RCC2, RECK, RECQL, REG1A, RELA, REN, REST, RETN, RFK, RHD, RHO, RMND1, RNASE1, RNASE4, RNASEH1, RNASEH2C, RNF220, RPIA, RPL10A, RPL10L, RPL11, RPL13A, RPL15, RPL19, RPL23, RPL23A, RPL26L1, RPL3, RPL35A, RPL37, RPL4, RPL6, RPL8, RPN2, RPS10, RPS19, RPS27A, RPS6, RPS6KA1, RPS6KA3, RPS6KB1, RPS7, RPUSD3, RPUSD4, RRAD, RRAGA, RRM2B, RSL24D1, RTCB, RTN4IP1, RUNDC1, RUNX1, RUNX2, RYR1, RYR2, S100A10, S100B, S1PR3, SACS, SAG, SARDH, SAT1, SBF1, SCAI, SCD, SCN1A, SCN2A, SCN4A, SCN8A, SCNN1A, SCNN1D, SCO1, SCO2, SCRN2, SCRT1, SDC1, SDCBP, SDHA, SDHAF1, SDHAF2, SDHAF4, SDHB, SDHC, SDHD, SELE, SELENOP, SELENOS, SELL, SELP, SELPLG, SEM1, SENP2, SEPSECS, SERAC1, SERBP1, SERINC1, SERPINA1, SERPINA3, SERPINC1, SERPINE1, SERPINF1, SERPINF2, SET, SETD1A, SETD2, SETX, SFN, SFTPD, SFXN1, SFXN2, SFXN3, SFXN4, SFXN5, SGCE, SGCG, SHB, SHBG, SHC1, SHMT2, SI, SIK2, SIRT1, SIRT2, SIRT3, SIRT4, SIRT5, SIRT6, SIRT7, SIX1, SKP1, SKP2, SLC10A2, SLC13A3, SLC13A5, SLC15A1, SLC16A1, SLC16A10, SLC16A11, SLC16A12, SLC16A13, SLC16A14, SLC16A2, SLC16A3, SLC16A4, SLC16A5, SLC16A6, SLC16A7, SLC16A8, SLC16A9, SLC17A5, SLC17A6, SLC19A2, SLC19A3, SLC1A2, SLC1A3, SLC1A4, SLC1A7, SLC22A12, SLC22A2, SLC22A5, SLC23A2, SLC25A1, SLC25A10, SLC25A12, SLC25A13, SLC25A15, SLC25A17, SLC25A19, SLC25A20, SLC25A21, SLC25A24, SLC25A26, SLC25A27, SLC25A28, SLC25A3, SLC25A32, SLC25A33, SLC25A38, SLC25A39, SLC25A4, SLC25A42, SLC25A46, SLC25A5, SLC29A3, SLC2A1, SLC2A2, SLC2A3, SLC2A4, SLC2A5, SLC2A6, SLC30A6, SLC35A3, SLC35C1, SLC35F3, SLC35F6, SLC37A1, SLC37A2, SLC37A3, SLC37A4, SLC38A1, SLC38A9, SLC39A8, SLC3A1, SLC47A1, SLC48A1, SLC4A1, SLC4A4, SLC4A7, SLC52A1, SLC52A2, SLC52A3, SLC5A1, SLC5A12, SLC5A2, SLC5A4, SLC5A8, SLC6A1, SLC6A3, SLC6A4, SLC6A8, SLC7A10, SLC7A13, SLC7A5, SLC7A7, SLC7A9, SLC9A1, SLC9A3, SLCO2A1, SLCO2B1, SLIRP, SLPI, SMAD9, SMARCA1, SMDT1, SMIM12, SMN2, SNAI1, SNAI2, SNCA, SNU13, SNX11, SOD1, SOD2, SORD, SORT1, SOST, SOX10, SOX17, SOX2, SOX9, SP1, SPA17, SPAM1, SPARC, SPCS1, SPG7, SPHK1, SPINK1, SPP1, SPTAN1, SQOR, SRA1, SRC, SREBF1, SREBF2, SRI, SRSF2, SSBP1, SST, SSTR1, SSUH2, ST3GAL4, STAR, STAT2, STAT3, STC1, STC2, STING1, STK11, STK24, STK25, STK39, STS, STX2, STXBP1, SUCLA2, SUCLG1, SULT1A3, SULT2B1, SULT4A1, SUOX, SUPV3L1, SURF1, SYNJ1, SYVN1, TAC1, TACO1, TAFAZZIN, TALDO1, TAMM41, TANGO2, TARS2, TBC1D1, TBC1D4, TCAP, TCEAL9, TCHP, TDO2, TEFM, TEK, TERT, TES, TF, TFAM, TFB1M, TFB2M, TFE3, TFF3, TFPT, TFRC, TG, TGFA, TGFB1, TGFB2, TGFB3, TGFBR2, TGIF1, TGM2, TH, THBD, THBS1, THPO, THRB, TIGAR, TIMM10, TIMM10B, TIMM13, TIMM17A, TIMM17B, TIMM21, TIMM22, TIMM23, TIMM23B, TIMM29, TIMM44, TIMM50, TIMM8A, TIMM9, TIMMDC1, TIMP1, TIMP2, TK1, TK2, TKFC, TKT, TKTL1, TLR2, TLR3, TLR4, TLR6, TLR8, TLR9, TMBIM4, TMCO1, TMEM126B, TMEM177, TMEM248, TMEM258, TMEM50B, TMEM65, TMEM70, TMEM97, TMEM9B, TMPRSS2, TNC, TNF, TNFRSF13B, TNFRSF13C, TNFRSF17, TNFRSF1A, TNFSF13B, TNFSF8, TNNI3, TNNT1, TNNT2, TOM1L2, TOMM20, TOMM20L, TOMM34, TOMM40, TOMM70, TOP1MT, TOP3A, TP53, TP53I3, TP73, TPH1, TPI1, TPK1, TPO, TPPP3, TPT1, TRAF6, TRAPPC11, TRAPPC12, TREH, TREM1, TRIM11, TRIM21, TRIM26, TRIM28, TRIM32, TRIM63, TRIM72, TRIT1, TRMT10C, TRMT2B, TRMT5, TRMT61B, TRMU, TRNT1, TRPC6, TRPM8, TRPV1, TRUB1, TRUB2, TSEN2, TSEN34, TSEN54, TSFM, TSLP, TSPO, TSPYL2, TST, TTC19, TTC32, TTF2, TTN, TTPA, TTR, TUBA1A, TUBA1C, TUBA3C, TUBA4A, TUBB, TUBB1, TUBB3, TUFM, TULP2, TWIST1, TWNK, TXN, TXN2, TXNIP, TXNRD1, TYMP, TYMS, TYR, TYRP1, U2AF2, UBC, UBE2D2, UBL5, UBOX5, UCHL3, UCN, UCP2, UCP3, UGCG, UGDH, UGT1A1, UNC80, UPB1, UQCC1, UQCC2, UQCC3, UQCR10, UQCR11, UQCRB, UQCRC1, UQCRC2, UQCRFS1, UQCRH, UQCRQ, USP18, VARS1, VARS2, VAV1, VBP1, VCAM1, VCAN, VDAC1, VEGFA, VHL, VIM, VIP, VKORC1, VMA12, VPS13C, VPS35, VPS72, VTN, VWF, WARS2, WDPCP, WDR6, WEE1, WFS1, WT1, WWTR1, XBP1, XCL1, XDH, XIAP, XIRP1, XPNPEP3, XRCC5, YAP1, YARS1, YARS2, YWHAQ, ZBTB18, ZEB1, ZFYVE26, ZHX2, ZNF318, ZNF335, ZNF862, ZNHIT3, ZSWIM7
